Paper: PMC13682646
Gene lists read by software from the paper's tables and supplementary files (Rummagene). Names were converted to human gene symbols, whatever the organism studied; row order is not kept.

Column: jem_20260507_datas3.xlsx-GO_Enrichment-Unnamed_52
Genes (6): EFHC2 IGLL5 RHOU JCHAIN SKAP1 SKAP2

Column: jem_20260507_datas4.xlsx-SKAP2_IP_vs_IgG_IP-Gene_names; jem_20260507_datas4.xlsx-SKAP1_IP_vs_IgG_IP-Gene_names; jem_20260507_datas4.xlsx-SKAP_IPs_ANOVA-Gene_names
Genes (760): FLII UBASH3A CTSB WRAP73 TECR PAICS PLEC RPA3 KIFC1 EFTUD2 LRPPRC ITPR2 DAPK3 ACTN1 ZNF777 RFLNB CCT3 RPL34 RPS12 RP2 IPO5 MTCH2 PRF1 CORO1A UBA1 CCT7 ILF2 EIF3J HNRNPH1 TBC1D31 SEPTIN6 HAUS5 HNRNPR HSPH1 CCT8 CEP250 DIAPH1 PRKCQ RPLP2 PSMA5 RUVBL1 TUBB8 RPL13 SUN2 ARHGDIB HERC1 CAPZA1 PPP1CA MIB1 FXR1 RPL15 CCT6A PFN1 SERBP1 ARPC5 CFL1 APOBEC3G RBP4 AKAP17A CEP97 RPL27 PGLYRP2 PSMC4 TAP2 LRCH1 ARHGAP30 SSH1 GOLGA2 GOLGA3 RPL24 EIF3F CCT4 ARF4 RNH1 C2CD3 PRPF8 LGALS1 ATP5F1A BOLA2 LRCH4 DHX9 SERPINA1 H1-10 GALK1 ESYT1 DBNL TWF1 EMD TCIRG1 PRKDC ZMYM3 PECR CCT5 PCMT1 TAF15 MYO18A CLTC OFD1 SNU13 CARM1 NHERF1 ARHGAP25 TPM4 HNRNPF MYO1C LIME1 KHSRP PPP2R3C RPS18 TTR STRAP MYO6 SNAP23 GMFG MIIP GSDMD XRCC4 HSPA8 CCDC15 RPSA DARS1 VASP RPL5 PRDX2 KIF5B JAK3 HPX PTGES3 CLU RTCB SH3KBP1 GZMA MYL6 LGALS3 SEC61B CAPNS1 LCK CEP55 LAMTOR5 GRAP2 DYNC1H1 DDX41 PPP1CB SIRPG LDHA CCDC77 TPT1 OTUB1 STXBP2 HAUS6 PGLS GNAI3 RPS21 HSPD1 SAMM50 ITIH4 PPP1R12A SNRPD3 TUBA1C SAFB RPL8 NACA TRMT61B WDCP CEP131 RBM39 CAPZB DNAJA2 ISG15 JUP FLOT1 SERPINE2 H4C1 PRPF19 VDAC3 NPM1 STK10 MIA3 RPS27L PCM1 SIPA1 PCNA MCM4 SRRM2 VDAC2 PSMD6 SEPTIN9 HNRNPL RPS9 RAD50 C4BPB VCP RPL18A LAMTOR1 COPB1 A2M ADD1 EFR3A SEPTIN1 LBR ARPC3 ZAP70 ERH EPS15 PTBP1 TPI1 CTBP1 PRKACB GANAB TRIM21 RPL35 CD4 RUVBL2 PRKCH TMEM33 MYH14 GNAS NUSAP1 SMAP2 PARP1 VAV1 HAUS1 ABLIM1 AURKA SSBP1 CCT2 SRP14 DDX24 BST2 MVP DDB1 DBN1 CLINT1 CTSC HNRNPM RPS3 CEP152 YWHAZ COPG1 HUWE1 AP2M1 SPTAN1 CASP1 CLIC1 RASAL3 RRAS2 CCAR2 INPP5K DDX5 RGS19 KPRP RPL21 RPS25 UPF1 RPN2 NEK2 DOCK2 AKAP13 RACGAP1 NME7 NONO ACLY PSMD12 DYNLL1 GBF1 C4B RPL10A RPS15 GNAI2 GRB2 WASHC4 RPS15A IMMT CKAP2L ELOB LDHB C3 CEP43 CD109 CEP350 RIF1 AIMP2 SREK1IP1 HLA-C MYO5A RPL18 C1R EEF1D EBP TUBGCP2 OAS2 CEP41 NDUFA10 LRRFIP1 TRIM28 MYO1G RPLP1 SH2D2A AKAP9 RPS14 VTN CAPZA2 AP2B1 SLC25A3 AP2A2 PPP1CC DLST MTX2 SNRNP48 MPRIP TAPBP MYO1F TMPO SEC16A IKBKB PSMC5 PCNT SLC25A1 DECR1 INPP5D EIF4A1 TAP1 HACE1 C1QBP CDC42 RPS17 TRA2B SFPQ H3C15 IKZF1 STK4 MYO1D ANKRD44 TPR ACTB ARPC2 TOR4A RBM14 C1orf35 ILF3 PTPRC SAFB2 CARMIL2 PPP1R9B ACTR3 RPL30 ACTC1 ATAD3A PLG ITPRID2 DNAJB1 ABHD14B SERPIND1 F12 RPL37A GNG2 ENO1 DNAJA1 RPS23 EVL CD59 UBXN1 S100A4 IFI16 SPICE1 CSK GPI ALDOA SKAP2 SNRNP200 PSD4 SRP9 U2AF2 VPS29 RPL29 CEP57 TRAF1 LUZP1 RFTN1 RPL23 DPY30 CYLD EEF2 IDH2 CNDP2 DOHH TPM3 SAXO6 CD55 DNM2 FLNA PAG1 HSP90AA1 EFHD1 RPL22 TAGLN2 KGD4 COXFA4 RPS6 RPL3 GMPPA CNTROB CEP135 ITIH2 MYH9 EDC4 BAG2 ODF2L BRMS1 EIF3E DDX39A PPIA CHCHD3 GNG5 SLAIN2 RPS24 HP PON1 SRSF3 VARS1 MKI67 SIPA1L1 SH3BP1 FBXW11 NLRC3 RAN WARS1 TUBB PLEKHG3 SLFN5 RPL32 MARK2 RARS1 ALYREF LRCH3 ALMS1 PFKP SUPV3L1 KIAA1671 HNRNPH2 ATP5PO S100A9 RPL11 C1QB DOK2 WDR47 FAM120A HLA-A NIN RPS5 MYADM LMNB1 PKM LMO7 TCAF2 RNF213 CKAP5 AHSG ATRIP ABCF1 TWF2 GLIPR2 YWHAB DPM1 ARPC1A DDX17 RPS29 TARDBP IQGAP2 TUFM CPN2 TUBA1B HSPA5 TRA2A SLTM CAP1 RPL7A RPL28 KIF2A STAT1 PA2G4 HNRNPA3 RPL19 THRAP3 TPP1 F2 GSR RPS4X CNN2 VDAC1 CD44 MCM5 MTHFD1 HCLS1 SH2D1A PCBP1 HSP90B1 TPRN ZC3HAV1 SPTBN1 RPL23A HNRNPK RPS4Y1 NUDT21 APOL1 DEF6 SVIL MCM6 PFKL POC1A RPL27A YTHDC1 TLN1 RBPJ XRCC5 SQOR XRCC6 PGK1 ARHGEF11 CEP44 GRN ARHGAP45 HAUS4 GAPDH RPS3A GMPPB TUBA4A RPS16 RPL6 MCCC1 ZNF512B RCC2 POC5 HSPA9 C5 CAD DDX3X HNRNPUL1 CSE1L ITGB2 CCP110 FN1 PDCD6IP CEP192 SSH2 HPR CSTB PABPC1 ATP1A1 MBNL1 MMP25 SQSTM1 ITIH1 RPL4 OGDH SNRPD1 LGALS8 ELOC PARK7 RPS7 HNRNPLL MATR3 GNB1 DOCK8 CCDC69 UBR4 TCP1 POTEJ HAUS3 TES RPL14 MCM3 SLC25A11 CD6 SHMT1 SLC25A5 DNM1L CEP95 AHNAK RPS13 PIBF1 ACTN4 ESYT2 RPS2 FAU MYH10 SSNA1 CDK5RAP2 TUBGCP3 RPL38 KPLCE RPL12 COPA CD48 PDIA3 HNRNPD NOP56 CEP295 NUCLEOLIN YWHAG RPL10 PRKAR2A MCM2 CNTRL HSP90AB1 KPNA3 RPS19 COPB2 RPN1 C4BPA CSDE1 FLNB CEP78 TMOD3 ATP5F1C C1QC ACP1 KNG1 CCDC61 CDC5L LIMA1 BTF3 CEP63 ARPC5L SERPING1 GPX1 CPT1A SHMT2 DHX15 KIF23 SERPINB1 GART CCDC88B PLK1 RACK1 RNPC3 YWHAE AKNA FLOT2 HMGB2 STK17B GAK EEF1G GPX3 RCSD1 PRDX1 FYN ARHGAP11A LSP1 TRADD USP7 STK39 ACAP1 PSME2 GNB2 CEP120 YWHAQ FMNL1 ARRB2 APOB KIAA0753 EIF3I AP2A1 CEP20 RPS20 RHOG TMSB4X DOCK10 HNRNPU NEDD1 RALY TOM1 TRIM23 H1-5 WDR1 MPHOSPH9 APOE MCM7 MRE11 CEP128 ARHGEF2 DDX1 HLA-B SPN FUS RPS11 PHB1 TCHP RPL9 FASN RPS8 VIM ARPC1B RPS27 PPP1R18 ATP5F1B PDCD7 FYB1 S100A6 FBL CARD19 IMPDH2 JUND GSTP1 OSBPL8 DDX3Y APOBEC3C LCP2 LBP PPP2R1A ODF2 ITPR3 ELAVL1 TXN EIF2AK4 PTPN6 G6PD MACF1 LCP1 AKIP1 IQGAP1 ACTR2 RAC2 SHKBP1 ARHGEF1 ZNRD2 EFHD2 H3C1 GPSM3 ETS1 RPL7 KPNB1 EEF1B2 ANXA6 EIF3B MCCC2 B2M KHDRBS1 SKAP1 FERMT3 RAB8A PROS1 AP2S1 ACTG1 C9 SRSF7 RBBP4 SAMHD1 SNRPD2 PSMC6 CCSAP ACTBL2 SKP1 PSMD2 CEP164 C6 PPP1R12C IL16 TELO2 SRSF9

Column: jem_20260507_datas5.xlsx-ANOVA-Gene_names
Genes (989): SH3GL1 WDR18 CSK MERTK GLRX5 CALCOCO2 RACK1 SLC3A2 RPL11 MATR3 EFTUD2 CAD H1-3 NOM1 TARS1 UNC45A VDAC1 PFKP ABCF2 HNRNPL FABP5 USP7 GPSM3 RBBP7 GSTO1 EIF4A3 NAMPT FARS2 PRPS1 SMAP1 RPL32 ARPC3 DLD EEF1B2 CALR NONO NOL6 CHMP1A ADI1 TPM1 CLUH TMEM50A IPO7 LANCL1 VBP1 SURF4 TLN1 OPA1 PGAM5 POLRMT RPL18A CD59 GLIPR2 KIF2A GFPT1 SFPQ FAS CRKL SPTBN1 YWHAZ C1orf122 C1orf174 TPI1 BUB3 XPO1 KPNB1 H4C1 GCLM IQGAP1 MYO5A PPP1CC PSMF1 RPL18 GOLGA7 SPTAN1 RPS27 SCRIB PTGES3 SIT1 TRIM25 EIF3M CAPRIN1 RPL4 INA PFN2 FAM184B HSD17B8 EPRS1 RPLP2 PALLD SAMHD1 CLTC TRIR ACLY PSMD3 DDX21 YES1 LTBP4 SRP14 IDH3B PPP2R1A FMNL1 GATD3 B2M CENATAC GLOD4 ECI2 LIME1 VARS1 VASP NAPA TRMT112 NUDT16L1 SLIRP PPP6R1 ACSF3 IDH2 HMGCL RTCB DYNC1H1 FKBP1A DDX18 MTHFD1 ATP5F1C PTBP1 SMC4 CHORDC1 HNRNPD RPS19 GNG2 ZNF112 COX17 ADSL DUT DOK2 PCM1 SLC2A1 SMARCE1 IVNS1ABP LMNA PA2G4 RHOF RPS27L FLOT1 C1orf35 PDHA1 CORO1A HSPB1 RGS16 CMSS1 LGALS7 UBA1 EXOSC1 RPS7 SLC25A11 PTPRC TBCC CCT2 PRKDC LANCL2 LPXN PPP1CA RPL10A TTC4 GLDC IDH1 U2AF1 PCNA STXBP3 COPB2 PABPC4 POLD2 ECHDC1 FUBP3 CNN2 RBM8A PSME2 HCLS1 SERPINB12 ADA GNG5 MPG TRMT10C HSP90B1 YWHAE MYO18A FYB1 ARPC2 PRPF38B RPS18 USP10 GAPDH NAP1L1 SMC2 GNB1 SEC61B UFM1 RPL23A RPL27A RNH1 EGR2 RAP2C ACAA1 PRDX3 CARD19 AHNAK LYPLA1 C1orf21 RAD50 CDC37 GAR1 PHB1 LTBP2 MACF1 SERBP1 MPP1 UGDH CARHSP1 KEAP1 PSMD6 STOM LIG1 MAZ SVIP SPICE1 SNRPD3 GPX4 EIF4A2 ATP1B3 MTCH2 AGK DHX9 PRDX1 DNAJA3 RAB14 H3C1 DDX39A HSP90AB1 PPP5C TXNDC12 DNAJC9 SEC24C DSC1 ECHS1 SLFN5 PDCD6IP DNPEP MYO1G ILF3 MTHFD2 CAPZA1 EEF1G LCP1 SERPINB9 COASY MRPS12 ACTR3 SMN1 CSNK1G2 DDX5 ERP44 RP2 HADHA H1-5 TAP1 AHCY EVL RFC4 RAB21 VCP RCC2 RPL28 MCMBP MTX2 ACTN4 WARS1 PTK2B LYPLAL1 MCM7 SSR4 PUS1 GSR GMDS LRRC47 TCOF1 YWHAH NUP133 COX4I1 RNMT ARPC5 CSTB DDX24 PRNP CTPS1 TAGLN2 CHCHD3 DAZAP1 KLK13 ANXA11 TPM4 PUS7 ACACA MTHFD1L RPS8 IPO5 SPOCK2 CLIC4 MLKL PRPF19 MCCC2 SNRPF RAC2 DNMT1 CAPNS1 NSUN5 RHOG MYO1C YBX1 SND1 HNRNPC PSMD4 STARD7 RPS2 LRCH3 HSDL2 LARS1 RRM2 GLRX SRP72 ATAD3B PRPF8 SEC16A THYN1 ISOC2 TAP2 CAPZB RPL29 MAPK1 RPS4X DARS1 FNBP1 TRA2B XPO5 EIF4E RPL8 SF1 EPB41L2 PDCD2L TUBB8 ATIC NSUN2 SEPTIN9 YWHAB NLE1 FDPS RPL36 PNPO KPNA4 XRN2 DENR RCSD1 ARPC1B RPIA RPL31 NTPCR PPP3R1 CACYBP ZFP36L1 ADAR LRRFIP1 RANBP3 YTHDF2 EXOSC8 HSPA5 NOP58 MYL12A RPL3 NUDC LGALS1 PRRC2C SNW1 CD44 RPS3A MKI67 RANBP1 GNB1L NOP56 PDCD4 PSME1 CD48 ATP5PD ERI3 TCP1 NTMT1 DLST AHSA1 FLOT2 SERPINH1 CASP14 COXFA4 HNRNPU RPL37A MARCKS MEMO1 WDR45B RPS16 DEF6 CARM1 BRIX1 LYRM7 PYCR3 NACA PTPN7 RPS6KA3 ELAVL1 PHGDH GNAI2 RPL19 ABCF3 PMPCA RPL22 ACSL1 TPM3 STK4 PAICS AARS2 CCT6A NOSIP SAMM50 ITPR1 ISG15 TIPRL FLNB DNAJC2 RSL1D1 FLNA PRPS2 ACSL4 ANAPC10 PTRH1 HLA-B PRMT5 MYBBP1A HAT1 RPL9 ADO DCXR SRSF7 MAT2B RPL34 TOP2B FARSA BOLA2 SEC23B RDH13 ATAD3A HDHD2 PARK7 PKM PSMA7 XRCC5 IMMT LAT CD58 GTF2I RPSA PFKL MSH2 CHMP1B GMPS DNAJA1 GNAI3 SNU13 PAG1 MCCC1 RPS3 GLRX3 THRAP3 ACAP1 LRRC8A SRP68 PPP1R9B RPL23 ITGB2 RAN NAA15 ILF2 TUBA1C C1QBP ABCF1 MDH1 S100A4 TMPO SERPINB6 UBE2L6 GBP5 NME1 KPRP PML ZNF740 NUP155 RIOX2 PECR TUBA4A PCBP1 KRT6B DCTPP1 UFC1 CANX CHMP4B METTL26 GCAT RPL21 PFAS YWHAG RPL14 MCM4 RPS12 HSPA9 PLEC EIF3D TRABD PPP1CB HNRNPAB FAU SUGT1 H1-2 RPLP1 CYRIB PLCG2 SLC16A1 DNAJC11 HSPD1 ARHGDIB RPS24 SKAP2 ATP2A2 EDC4 GRB2 DDX47 PM20D2 DHX15 ARHGAP4 GGCT LIMA1 MSN GLIPR1 SF3B2 RPL6 TRMT11 MYH10 CDSN DNAJA2 ESYT1 PCBP2 RPL12 UHRF1 TNFAIP3 LCK KHSRP PDIA6 PTER TMOD3 ZC3HAV1 USP5 IGF2BP3 HNRNPM TBCB PSMG1 LONP1 DHX36 GPX1 RFTN1 RPS11 MYO19 MYL6B TFRC SDHA PEF1 FARSB BANF1 U2AF2 SUB1 PRKAR2A CFAP53 S100A9 DNAJC7 RPS21 EBF2 MCM3 SLFN11 RTF2 APOBEC3C NPM1 MSH6 SPRR2E DOCK2 MYO1B SLC1A4 PYCARD ZCCHC3 PHF6 CCT8 RPL13 PFN1 CDK5 PRMT1 FASN TMOD2 NCCRP1 RRP12 RAP2B EXOSC9 BAG2 RPS5 UBXN1 CSDE1 MTPN LMO7 BUD31 CAPN1 RBM22 EFR3A EIF4G1 CASP3 MCM5 SH2D1A CLIC1 SUCLA2 ULBP3 PHB2 ENO1 FERMT3 THY1 TWF2 ACTR2 TCEA1 SLC25A3 SMNDC1 GTPBP6 HADHB NKAP TRMT1L ACTN1 PDCD6 SHMT2 PLPBP HDDC2 ESYT2 HSPA8 GCN1 XIRP1 CBR3 AGPAT5 HSPA14 LAMTOR1 LARP1 BST2 MYL6 EIF4A1 G3BP1 MYH9 FBL YRDC RPS17 MACROD1 NUCLEOLIN UBXN7 GTSF1 HUWE1 DDX1 SLC25A6 SLC7A5 EIF5B RPS23 UBE2M BOLA3 PHF5A HNRNPA3 PSMD9 VAV1 GALK1 STK16 S100A8 CARS1 SNRPD2 CNTRL DPM1 JUP RUVBL1 MYD88 MYL12B PSMC5 SPAG7 COA6 MYO1F SLC25A5 NFKB2 RCC1 AFG3L2 CCT5 ACOT7 BCLAF1 HSD17B10 XRCC6 CBX3 ANXA1 LRRC8C PSIP1 LGALS8 SNAP23 MRPL33 STAT3 ATXN2L ATP1A1 CDC42 PITHD1 ABCE1 SRSF3 HPRT1 IMPDH2 PLAUR LYPLA2 EIF1AD NAE1 PCMT1 FAM168A DBNL FBXO22 RTCA MAT2A TPP2 SSBP1 RAB35 PGK1 ZC3HAV1L RRP1B YWHAQ EFHD2 PSMD14 GNGT2 GRWD1 IARS1 TOE1 RPS4Y1 RPS29 HSP90AA1 ITPA CARMIL2 WBP2 LMTK2 AIP LRRFIP2 PFDN2 NOP53 ATXN10 PPIA COPG1 ELOC TRIM28 PPIL1 PSMC2 MAP1B EIF3I SF3A1 EEF2 CNP DOCK10 RAB27A RFC2 RPS14 RTRAF UPF1 KPLCE MELTF MYO1E ATP5F1A COPS2 DKC1 LTV1 RPS6KA5 KARS1 TUFM EIF6 KHDRBS1 RAB10 ALYREF SKP1 SREK1IP1 SRM NDUFAB1 AIMP2 CYBRD1 IFI16 CMC4 CD55 BCCIP H1-10 VAPA RPL5 PSMD10 MCTS1 SRRM2 HNRNPR HNRNPLL HNRNPUL1 NFKB1 ERAL1 GNB2 EPB41L5 GNAS DSP CAPZA2 ARHGEF6 PREB PALM2AKAP2 HSPH1 TES CAT ALDOA VDAC3 RPL35 NHERF1 STAT5A S100A6 OTUB1 RPS28 HERC4 AKAP8 RBPJ RPL7A MCM6 MGMT DSTN CRIP1 CCT3 GNAO1 RPS13 CPNE7 TMA16 PLAU MYH14 CD74 DOCK8 RARS1 ASNS NAT10 SNRPD1 RPS15A IL4I1 HK2 G6PD STXBP2 PRKCG RPL24 RPL27 VDAC2 ZNF207 SMCHD1 RPL30 PPA2 MPRIP PLIN2 UBE2I GSDMA PRDX6 ABRACL BSG ATP5PO LRPPRC RPS9 EPDR1 ARF4 FYN DCD TUBA1B H3C15 CFL1 CD70 POLR2H ZAP70 CORO2A MIF HLA-A MYO6 STAT1 SHMT1 HNRNPF ERH INPP5K ASS1 RPS25 FMNL3 GART LMNB1 NIBAN1 ATP5F1B FXR1 RASAL3 SYNCRIP CCT7 DBN1 TXN HNRNPH1 SVIL SDHB RGS1 WDR74 DDX41 CCT4 FN3KRP DIAPH1 RRAS2 GEMIN5 DDX17 PIK3R1 HMCES PMPCB LAMTOR4 AARS1 RPL7 NOP2 UBE2L3 PRDX2 PSMC1 IBA57 GSDMD ITM2A HDAC10 POLR1D RBBP6 CSE1L RPL15 CDC20 RPS6 TSLIG3B RPL38 PARP1 EEF1D DPYSL2 PGLS SASH3 STIP1 MYO1D VIM CNBP TRAP1 ARL6IP4 ELMO1 HNRNPK CAMK2D FRG1 CPOX LYAR RUVBL2 STK26 PPA1 MAP2K3 IKZF3 MAP4 DSG1 ACYP2 LAMTOR5 LDHA CORO1C UBLCP1 FLII NASP HP1BP3 SEMA7A TRAF1 ANXA7 MRPL12 RPS20 PABPN1 ACP1 LRRC1 SMAP2 RAP1A RPS15 THOC3 LACTB2 AKR1A1 RCN2 RBM14 SF3B3 OSBPL8 LUC7L3 EMB
